Gene lists read by software from the paper's tables and supplementary files (Rummagene). Names were converted to human gene symbols, whatever the organism studied; row order is not kept.

Genes (8): CCNA2, CCND1, CCND3, CCNE1, CCNE2, CDK2, CDK4, DHFR
Column: 12964_2014_66_MOESM5_ESM.docx-0-Genes

Paper: PMC4200121
